Source: Rummagene, which extracts columns of genes from supplementary tables. Genes are given as human symbols even where the study used another organism, and not in the table's order.

Genes (1372): MAP2K2, ACVR2A, FLCN, AXIN1, GPR34, CIITA, TRAF5, MIPOL1, ZMYM3, ACE, CEP170B, MEAF6, PCLO, ERBB3, OLIG1, NEURL1, ASPH, RALGDS, ECT2L, PSIP1, CCNA2, TSC1, CBFA2T3, TGFBI, EPHB1, LPXN, SOCS1, SSX1, MSI2, JUN, ATP1B4, HDAC7, GANAB, RHOH, RBM6, ID3, BAIAP2L1, RPS6KA2, SNCG, MAF, NCOA4, NFE2L2, ITK, MAP2K1, TRPS1, RANBP17, CREB1, LEFTY2, HDAC6, BAZ2A, PPP4C, MECOM, KIF5B, PTEN, MACROD1, VHL, TCL1A, H2AC16, ARHGAP20, CHIC2, PPP1R13B, MYC, FGFR1OP2, DDB2, GFAP, IL6, ICAM1, PPP1R13L, HAS2, TMT1B, EBF1, SDC4, BARD1, ZMIZ1, BCL2, PMS2, CTRB1, CD79B, AHRR, CACNA1G, DOT1L, PTK2B, ERCC5, PROM1, UFC1, SETD7, DKK4, FGF23, GBP2, SSX4B, ADM, SSBP2, PPP3CB, LIFR, EML4, TNFRSF11A, SH3GL1, CDC14A, PKM, RASGRF2, LAMA1, ACSL6, PAX8, CCDC28A, PDGFD, STAG2, LMO1, CAMK2B, SNW1, TP53BP1, BCL2A1, PAG1, JAG2, EGR2, YY1AP1, TRIM24, AKAP6, FBN2, USP5, CDX2, POU2AF1, IRF4, HMGB1, GTF2I, CSNK2A1, BTBD18, NGF, WWOX, VCAM1, USP42, CCND3, NGFR, U2AF2, DKK1, BCL11B, BRCA1, TTK, DST, PLCG1, AHI1, PTPRO, FOS, NUP98, ACVR1B, GNA12, NR3C1, LGALS3, ASMTL, TUSC3, DUSP9, CEBPA, AHCYL1, NODAL, TGFB2, ATM, RAD51D, RREB1, FGF10, HDAC5, CDK1, FOXO1, GHR, MDC1, ERBB2, SUFU, EXOSC6, FGFR2, GID4, LRPPRC, IKBKB, TCF3, CARS1, MLLT10, TAL1, PTK7, FEN1, FLT3LG, PTPN11, PLAG1, EP300, ACSL3, H4C9, FLI1, MAPK8, WNT3, IGFBP3, BCORL1, SLX4, RELN, BICC1, PRKAR1A, CSF1, CBL, TNFRSF10B, MAP2K7, NAPA, ATRX, SET, FLT3, NEDD4, TGFBR2, SP3, ZFP64, MEF2C, PTPA, ASTN2, PLEKHM2, SIK3, PLCB4, FLNC, FAF1, FGF1, CALR, IL21R, EWSR1, NFKBIA, AKT2, TNFRSF14, SLC45A3, FANCF, CTNND2, CD274, CASP7, FRK, IL2, DDX3X, SMARCB1, OMD, IGF1R, IL7R, NFATC1, DTX4, AKAP12, FOSL1, LAMP2, MKI67, TEC, KDM6A, TMEM230, FBXW7, CDKN2A, FOXP1, FAS, IGFBP2, GAS7, LRRC37B, DDX20, PLPP3, MYBL1, FZD2, KAT2B, NUMA1, FGFR4, NAB2, AGR3, HNRNPA2B1, H2AC11, FGF8, COG5, RPS6KA1, ZMYND11, MB21D2, JAK1, COL9A3, KDR, DCLK2, GRB2, GLI1, RASGEF1A, PML, FUS, TAF1, RYR3, ITGA7, SLC66A3, ETS1, EGR1, CD79A, PDCD11, HSPA4, KMT2C, BIRC3, ZBTB16, COL3A1, LRRC7, BCL9, RBM15, PAK6, LHX4, TPO, BIRC6, SF3B1, PAX3, SOS1, POU5F1, NFIB, MRTFA, BMP4, RNF213, RELA, CD8A, PPM1D, TCF7L2, FH, ACVR1C, DUSP2, ERCC3, YAP1, MSH3, TGFB3, UTP4, CCAR2, ERBB4, JAZF1, XIAP, USP7, CLP1, ZC3H7A, PATZ1, SLCO1B3, POT1, HOXD13, KAT6B, AURKB, PER1, TET1, POMGNT1, PBRM1, FANCE, TFAP2A, CXCR4, WNT2B, DAB2IP, SLC34A2, DNM2, CDK8, ZMYM2, MITF, GATA2, PMS1, FANCC, RMI2, ABLIM1, WDFY3, CMKLR1, TCF12, PHF23, STAT1, IRF8, LINGO2, ACSBG1, SRSF3, CCK, MDH1, WDR70, RPTOR, H2BC12, WNT16, HHEX, PSEN1, ELF4, MET, SS18L1, COL1A1, CSF1R, RRM2B, ETV6, KEAP1, ZNF703, HOXC13, YPEL5, DNAJB1, YWHAE, THADA, IL1RAP, TNC, XBP1, AFDN, SMARCA1, IRS1, CPNE1, FCRL4, RUNX1T1, STRN, PRKCG, PCNA, ITGA5, TERT, AMH, BIN1, RPA3, TOP2B, PBX1, LHFPL6, ETV1, MTCP1, HSP90AA1, NOS3, RAD50, CAMTA1, ERCC1, PIM1, KMT2D, ARHGEF7, ABL2, RAD51, CANT1, FANCG, HES1, PHF6, MTOR, SLC1A2, HGF, SPP1, PPARGC1A, CDKL5, MDM2, MAP3K7, BRSK1, BCL7A, TNFAIP3, LRRK2, EXT1, PAX5, TIAM1, SPRY4, EPHA10, HIF1A, MTUS2, MGMT, KRAS, ARNT, TPM4, SGPP2, TRIM33, ZNF384, AFF3, PTPN6, SOCS2, BACH1, UBE2C, SMAD3, NIN, ITPKA, BRAF, PTPRR, IGF1, ERCC2, DTX1, STAT5A, SFRP2, HEPH, MALT1, ZFTA, GADD45B, NDC80, MATK, LPAR1, CLTCL1, NOTCH3, CDK9, BDNF, HDAC3, SPOP, ELK4, PRKCB, SH3GL2, APC, PDCD1LG2, CD36, SBDS, H1-2, MMP7, CFAP68, PRKDC, PCM1, DIRAS3, MFNG, MAFB, AR, LMO2, PRICKLE1, RAF1, COL6A3, PRKCA, GAS1, NCAM1, DAXX, MAD2L1, NT5C2, GOT1, WNT4, TOP1, DNM3, HECW1, TLX1, SQSTM1, SNX29, CDKN2B, CHD6, NIPBL, RTN3, HTRA1, JAK3, NF1, EPO, NTRK1, TFEB, HOXA9, EDNRB, HOXD11, NTF4, PDGFA, MLF1, FANCA, TFRC, RGS7, WNT11, KIT, ASXL1, VTI1A, IKZF1, PRRX2, EYA1, IL13, VEGFC, MAPK9, NONO, EPHB6, IFRD1, FGF14, NFKB2, CTSA, CDK12, IL1B, EYA2, RAP1GDS1, WNT10A, NR6A1, CUX1, CD44, RET, PPP3CC, LRP5, RTL8B, FGF3, ATR, CAMK2G, SDHA, FLT1, ZNF687, RPS6KA3, RHOD, ENPP2, PAK5, ERLIN2, ADGRG7, CNBP, UFM1, AMER1, GRIN2B, ITGB3, MYD88, ZC3H7B, WDR1, WNT10B, SS18, CD19, CCND1, HLF, ALDH2, CBLB, AK2, FSTL3, BTK, EED, CDK2, WNT5B, PTCRA, EGR3, NCOA2, XPA, INPP5A, IRF2BP2, MRE11, CEP85L, PDK1, OLIG2, NCOA3, FLT4, CHST11, BRWD3, FANCI, STYK1, BCL6, PRG2, C2CD2L, SNX9, MN1, SMAD2, TSHR, EGFR, BCAS4, MLLT1, FASLG, TENT5C, CARMIL2, CD58, CIC, MELK, PAPPA, FBXO31, SDHAF2, CD22, HIPK2, JARID2, BCL11A, PPP3CA, MLH1, ITGAV, NUP214, HDAC2, RCOR1, CCDC6, PTPRK, MBNL1, EPHA7, CTCF, ROBO2, H3-3A, NSD1, GNG4, RERG, IL12RB2, FHL2, GRM3, GLI3, CBFB, ZNF207, SEC31A, THRAP3, POLD4, EZH2, PDGFRB, RAC1, MYCL, CRLF2, DDX5, EIF4A2, STX5, PRDM1, ASPSCR1, DGKI, BTG2, LRRC59, SMC3, CDX1, SKP2, LASP1, PICALM, TTL, ELL, IKBKE, GABRG2, LRIG3, RANBP2, HOXA11, DDX39B, TET2, TNF, ETS2, ABCC3, CENPF, NCOR2, MAX, MNX1, DPM1, CARD11, H2AX, HOXA10, CHCHD7, CPS1, IKZF3, CCND2, FRS2, ST6GAL1, LHX2, MAGED1, MLLT11, MSN, TPR, PPP3R1, ERG, IL13RA2, LMBRD1, SMAP1, NKX2-1, AFF1, RARA, NDRG1, RRM1, KPNB1, IKZF2, RTEL1, MAP2K3, KMT2B, ZFYVE19, FOXO4, NBR1, CILK1, MAP2, AKT3, BKGD, NF2, EPHA2, DLL4, CDKN1A, LRP1B, KDM1A, IRS2, FLYWCH1, CYP2C19, TFE3, BCL2L1, H1-3, GDF6, FGF9, CCN6, PRKACA, PDCD1, MAP3K6, GNAQ, NTRK3, AXL, RAD21, MLLT3, ABI1, MNAT1, PIK3CG, APLP2, NOTCH1, INPP4B, ARHGAP26, KALRN, SARNP, ZFPM2, HRAS, ATF1, ETV4, LCP1, CHD2, TLR4, IL3, HSPA5, MSH6, SFRP4, DDIT3, ELP2, CAPZB, XRCC6, CHN1, WSB1, FOXL2, MIB1, CAMK2A, WT1, AIP, CYLD, CXXC4, ARRDC4, BCR, AHR, PPP1CB, CREB3L2, MUC1, CEBPD, PCSK7, RAC3, SETD2, ITGA8, BRD3, GOPC, DACH2, MAP3K14, PIK3R1, NCSTN, AURKA, TEAD2, ALDH1A1, BRCA2, ERCC4, AFF4, GIT2, POSTN, OLR1, GNA13, STAT5B, XPC, H3C2, NAV3, RAC2, CTNNB1, BRIP1, GNAS, SH3D19, CRADD, NDE1, CHL1, XPO1, WNT6, CXCL8, APOD, H2AC6, FGFR1, SOD2, GSN, PI4KA, DNMT1, NCOA1, KLK2, HOXA3, ARID1A, MMP9, TOP2A, KDM5C, TACC3, PPP2R2B, FLNA, ZIC2, GOSR1, GPHN, CD28, TEAD3, NTF3, ARHGEF12, EPHA3, TPM3, TAFA5, SSX2B, EPS15, P2RY8, CD74, IDH2, FRYL, MAPK8IP2, ADD3, MYH9, CDKN2C, SDHC, ANKRD28, LAMA5, TAOK1, SORBS2, KAT6A, MLLT6, PPP3R2, RHBDF2, FHIT, LEF1, CDC42, ID1, EDIL3, DUSP22, BLM, ACACA, TACC2, MYO1F, IRF1, BTLA, BAX, CACNA2D3, PHB1, TBL1XR1, TFG, MAML1, TNFRSF10D, DNMT3A, RICTOR, BTG1, ROS1, DPYD, SORT1, SHC2, PRKACG, LOX, CDC25A, SDHB, RASAL1, MEF2D, SOX11, OFD1, CTLA4, HIP1, SPEN, H2AC17, SGK1, GOLGA5, SPTBN1, EPOR, TAF15, H2BC17, FNBP1, TRIP11, SULF1, FOSB, FOXO3, RUNX2, TCEA1, IL2RA, ATG5, NACA, FANCM, TAL2, ARAF, KNL1, PRF1, ACKR3, PHF1, NOTCH2, FANCD2, FZD3, ZNF217, UBE2B, TNFRSF17, CTDSP2, ATF3, CEP57, HOXC11, KDM5A, NKX2-5, EML1, BHLHE22, GPC3, ABL1, FANCL, CARM1, PPP2CB, TLL2, TMPRSS2, CRTC1, LCK, PPP2R1A, SMAD6, MBTD1, PIK3R2, EXT2, SCN8A, EGR4, SERPINF1, KDM4C, PLCB1, RCHY1, YTHDF2, PIK3CD, PDE4DIP, ZRSR2, WWTR1, BCAS3, NPM2, MAML2, KIAA1549, TIRAP, BCL3, KTN1, DNM1, IL15, HOXD9, DLEC1, WASF2, ATIC, POLD1, FBXO11, NSD3, ATG13, MPL, DLL1, USP6, SYK, BAG4, ETV5, CSF3R, CKS1B, SSX4, CDKN1B, OGA, BCOR, CDC25C, CEBPE, BCL10, AKR1C3, STAT6, SH3BP1, MYH11, IRAG2, POFUT1, EIF4E, SMARCA5, BUB1B, DDX6, CTNNA1, PEG3, WEE1, CBLC, NTRK2, HSPA1B, STAT3, TSC2, CDH11, AKAP9, SLC7A5, VGLL3, COX6C, HNF1A, EGF, PLAU, CNOT2, PHOX2B, GRM1, ID4, CENPU, MAPRE1, ARFRP1, TYMS, SHC1, TBX15, ZNF331, PTPRA, ZNF585B, ROBO1, SPRY2, HEY1, CIP2A, PPFIBP1, CREBBP, FZD10, PTCH1, IRS4, GNAI1, BORCS8-MEF2B, RB1, SYP, PCBP1, NUP93, MAP2K6, HOOK3, SMO, ATP8A2, MED12, ATRNL1, SERP2, POM121, CYFIP2, CLTA, HMGA2, RAD51C, GMPS, CIT, PLA2G5, PRKG2, NUTM2A, TERF2, MAP2K4, HUWE1, GATA6, PDGFB, PLAT, FCGBP, CNTN1, HES5, ZNF444, KMT2A, TGFBR3, PLCG2, FGF13, WIF1, TYK2, GRB10, STIL, BAP1, GRID1, DUSP26, BRD4, CCNB3, INPP4A, CTRB2, VEGFA, SETBP1, LMO7, KSR1, TMEM127, PASK, NCKIPSD, CDK5RAP2, LYL1, COMMD1, USP16, PRKCD, MEN1, RPN2, GNA11, VEGFD, WDCP, PRRX1, JAK2, TP73, DGKB, LFNG, RHOA, IFNG, WDR18, NOTCH4, SIRT1, FEV, CSNK1G2, H2BC11, EP400, TACC1, NSD2, NFATC2, GRIN2A, SRRM3, CAPRIN1, CCT6B, CCNB1IP1, FGF19, CASP3, GTSE1, MAPK3, PRCC, MAP2K5, DIS3L2, NOD1, TENM1, COL11A1, INHBA, RPL22, NPM1, LTBP1, PAK1, CACNA1F, CDC14B, MYCN, KCNB1, HDAC1, TAFA2, MAPK1, ESR1, SMC1A, SMARCA4, RCSD1, ERC1, TCTA, WRN, DRC9, FGF4, RABEP1, BIVM-ERCC5, TP63, DEK, EPC1, MAP3K1, HSPA1A, PRDM7, MYO18A, IBSP, CCL2, PSD3, TERF1, SH2D5, CCNE1, CRKL, DCN, SUGP2, KANK1, POLR2H, SUZ12, CHMP2B, PAX7, CSF3, AK5, SRSF2, RAD51B, GATA1, CHUK, CCNG1, TP53, PDGFRA, ZNF24, MEF2B, FGF6, SOCS3, SRGAP3, TLX3, DMRT1, NBN, SIN3A, MDM4, PTGS2, CKB, MADD, PC, RPN1, SPTAN1, CDC73, PRSS8, MUTYH, FANCB, BACH2, PTK2, MCL1, SPECC1, HOXA13, GSK3B, HSPA2, AKT1, EPCAM, PSMD2, ANLN, ERCC6, CNTRL, RUNX1, EMSY, MYB, DDR2, NUTM1, SERPINE1, TEAD4, PPP2R1B, WNT8B, FZD6, FCGR2B, SHTN1, CASP8, NUTM2B, NR4A3, SRC, TRHDE, U2AF1, METTL18, SFPQ, FRMPD4, LPP, DLL3, CLTC, PIMREG, CREB3L1, PTPN2, PTBP1, CAD, MSH2, FZD7, BMPR1A, PALB2, SSX2, NUP107, RNF43, NDUFAF1, RASGRP1, S1PR2, PRMT8, KLK7, PIK3CB, HMGA1, SRF, XKR3, DACH1, ELOVL2, ARID2, ALK, DMRTA2, CDH1, CPSF6, TFPT, TRAF3, TRIM27, RASGRF1, SOX2, CYP1B1, HDAC4, CDK4, PRMT1, GATA3, ANGPT1, RAD52, AUTS2, CDK7, EEFSEC, STAT4, BCL2L2, STK11, KLHL6, INPP5D, NFKB1, HIPK1, ELN, NRAS, TPD52L2, DKK2, WNT7B, TRAF2, ZNF521, LYN, PRDM16, PFDN5, KDSR, KDM2B, CDKN2D, HSP90AB1, FGF2, SP1, PLA2G2A, CHEK1, EPHA5, DOCK1, ATL1, COL1A2, CD70, DDX10, PAK3, PAFAH1B2, BRD1, PIK3CA, CEP43, THBS1, CDC50A, KLF4, RPS21, PPARG, CDK6, GRHPR, WDR90, E2F1, PPFIA2, CEBPB, FZD8, DICER1, SOX10, CRTC3, FIP1L1, CDKN1C, FUT1, ALDOC, REEP3, EZR, MAGEE1, TNFRSF6B, ARIH2, GAB1, IDH1, CCDC88C, PTTG1, APH1A, TEAD1, FGFR3, CHEK2, TFDP1, MRTFB, LGR5, SNAPC3, CAV1, RECQL4, ADGRA2, GSTT1, KIAA0232, H1-4, LNP1, SMAD4, SDHD, HERPUD1, DGKZ, IL1R1, SUV39H2
Column: 277_2025_6298_MOESM2_ESM.xlsx-Table_S4-Unnamed_1

Genes (69): IRF8, MYD88, DST, BTK, WRN, BCL2, KRAS, KMT2D, FANCB, PIM1, EP300, FNBP1, FBXW7, CD70, APC, GNA13, ATM, PTEN, BCOR, CIT, CREBBP, ARID1A, TBL1XR1, STAT3, PRDM1, STAT6, CUX1, FAS, RHOA, MADD, AFDN, SMARCA4, SOCS1, DUSP2, ETV6, TP53, BRCA2, BIRC6, CD79B, IRF4, CD58, SPEN, ACACA, BCL10, EZH2, BRAF, TAF1, KDM5A, BCL7A, SGK1, DNMT1, TP53BP1, ANLN, CARD11, KDM6A, CCND3, CPNE1, KMT2A, PTPN11, PTPRK, KDR, RB1, CAD, NOTCH2, PTPN6, TNFAIP3, NFKBIA, CD79A, TET2
Column: 277_2025_6298_MOESM2_ESM.xlsx-Table_S6-Unnamed_1

Genes (11): USP5, SRSF2, ACACA, PATZ1, CAD, PDCD11, SKP2, MEN1, MFNG, MYC, TCL1A
Column: 277_2025_6298_MOESM2_ESM.xlsx-Table_S7-Unnamed_1

Genes (72): SGK1, LASP1, PRDM1, GPHN, WASF2, ITK, CAPZB, TACC1, HIF1A, STAT1, IL7R, ACSL3, IL21R, NFKB2, CDX1, GRB2, ALDH2, PKM, TNF, JAK1, CD44, BCL3, SOD2, ABCC3, ITGAV, NOTCH1, MAPRE1, PIM1, ZC3H7A, LGALS3, RNF213, NFKBIA, GSK3B, RASGRP1, EPS15, BCL2A1, JAK3, NCOA1, FAS, SQSTM1, CTSA, GBP2, EML4, PLAU, LMO2, PLPP3, TNFAIP3, MALT1, RALGDS, LCP1, ICAM1, ALDOC, CSF1R, RASGRF1, CD8A, IRF4, STAT3, AHR, CD58, STAT4, MCL1, STAT5A, TPM4, IL2RA, SOS1, BAIAP2L1, REEP3, DDX6, SNX9, DUSP22, ITGA5, BIRC3
Column: 277_2025_6298_MOESM2_ESM.xlsx-Table_S7-Unnamed_2

Genes (51): GRWD1, PRPF19, ABT1, DCTN4, ID1, LARP7, ZC3H18, CDK9, RAB18, MYCN, RMP64, RPS3, EIF4G1, IARS1, NOL6, SIRT7, METTL3, VTA1, RPL26L1, RPL18A, PPHLN1, AEN, SREK1, MEN1, IMP3, XPO1, STUB1, RRP7A, CCND1, KATNAL2, EED, SMC2, LLPH, GOLGA4, WWP2, RUVBL1, FOSL1, EP300, UBA2, USP13, KAT7, WEE1, AAR2, PSMA5, RPL18, SPOUT1, EFTUD2, OPTN, SCAF11, SRSF6, SMC3
Column: 277_2025_6298_MOESM2_ESM.xlsx-Table_S7-Unnamed_5

Genes (51): TNFRSF1A, CYLD, IL2RG, ARPC4-TTLL3, STAT5A, TRAF6, STAT3, ID1, GTF2I, REL, STAT5B, LCK, IL2RB, BCL10, BICD2, VCP, GSK3B, MAPK3, MAPK1, IKBKG, AKT1, RAC1, JAK1, MTOR, STAT1, RELB, SQSTM1, CBL, BCL3, BTK, VASP, IKBKB, TNFAIP3, TAOK2, PDGFRB, HSP90AB1, PIK3R1, HRAS, FN1, COPS5, SRC, ERBB2, NFKB1, EP300, PRKCD, HSP90AA1, PKM, JUN, FYN, BICD1, RELA
Column: 277_2025_6298_MOESM2_ESM.xlsx-Table_S7-Unnamed_16

Paper: PMC12052866
